Paper: PMC8866401
Gene lists read by software from the paper's tables and supplementary files (Rummagene). Names were converted to human gene symbols, whatever the organism studied; row order is not kept.

Column: 41467_2022_28566_MOESM7_ESM.xlsx-5a-Unnamed_2
Caption: Among highly recurrent gene-level amplifications with at least four copies, those in chromosomes 4, **5**  Supplementary Data 5
Genes (11): STOX1, DDX50, SRGN, DNA2, HNRNPH3, CCAR1, RUFY2, DDX21, KIFBP, TET1, SLC25A16

Column: 41467_2022_28566_MOESM7_ESM.xlsx-5a-Unnamed_4
Caption: Among highly recurrent gene-level amplifications with at least four copies, those in chromosomes 4, **5**  Supplementary Data 5
Genes (77): TMEM80, CDKN1C, INS-IGF2, LRRC56, IFITM1, SIRT3, ASCL2, CEND1, PGGHG, TH, TNNT3, RASSF7, CD151, KRTAP5-3, MOB2, EPS8L2, KRTAP5-2, SIGIRR, CD81, B4GALNT4, PTDSS2, DRD4, RIC8A, LMNTD2, DEAF1, IRF7, RNH1, ANO9, PSMD13, IFITM2, SLC67A1, IFITM10, TSPAN32, CHID1, BET1L, TSSC4, TRPM5, TALDO1, PIDD1, SLC25A22, IFITM5, GATD1, MUC6, CDHR5, TSPAN4, MUC5B, RPLP2, KCNQ1, C11orf21, SCT, TOLLIP, KRTAP5-6, POLR2L, IFITM3, PNPLA2, BRSK2, NLRP6, TNNI2, HRAS, SYT8, KRTAP5-5, AP2A2, DUSP8, PHLDA2, INS, CIMAP1A, KRTAP5-4, IGF2, CTSD, CRACR2B, MUC2, MRPL23, PKP3, LSP1, KRTAP5-1, PHRF1, SCGB1C1

Column: 41467_2022_28566_MOESM7_ESM.xlsx-5a-Unnamed_5
Caption: Among highly recurrent gene-level amplifications with at least four copies, those in chromosomes 4, **5**  Supplementary Data 5
Genes (43): SCGB1D1, SLC22A9, NXF1, TMEM223, INTS5, ASRGL1, SCGB1A1, B3GAT3, MTA2, WDR74, GNG3, EML3, ZBTB3, SLC22A8, INCENP, AHNAK, TAF6L, STX5, UQCC3, SCGB2A2, EEF1G, TUT1, SCGB2A1, UBXN1, SLC22A24, LRRN4CL, BSCL2, SLC22A10, SCGB1D2, CSKMT, GANAB, CHRM1, SCGB1D4, TTC9C, POLR2G, ROM1, TMEM179B, HNRNPUL2, FTH1, SLC22A25, SLC22A6, PLAAT5, SLC3A2

Column: 41467_2022_28566_MOESM7_ESM.xlsx-5a-Unnamed_6
Caption: Among highly recurrent gene-level amplifications with at least four copies, those in chromosomes 4, **5**  Supplementary Data 5
Genes (116): TTC12, ZBTB16, CARD18, C11orf65, MMP12, CNTN5, PTS, FXYD2, NCAM1, NNMT, ZW10, DCUN1D5, ELMOD1, FDX1, IL18, CFAP300, SDHD, CASP4, CASP5, TIMM8B, MMP27, DRD2, MMP20, DDI1, MMP1, PLET1, C11orf71, TMEM123, YAP1, POU2AF2, SIK3, ARHGAP20, FDXACB1, POGLUT3, ZPR1, BCO2, PCSK7, RNF214, CARD16, CFAP68, MMP10, C11orf52, CUL5, ANGPTL5, BUD13, USP28, PIH1D2, MMP13, PDGFD, CWF19L2, ALKBH8, CEP164, ARHGAP42, TAGLN, PAFAH1B2, POU2AF1, DYNC2H1, APOA5, CEP126, BTG4, MMP3, MMP7, BACE1, HOATZ, NXPE4, GRIA4, AASDHPPT, ZC3H12C, REXO2, RAB39A, CASP1, LAYN, CASP12, DSCAML1, DIXDC1, NPAT, NXPE1, PPP2R1B, HTR3B, SLC35F2, HTR3A, NXPE2, CLDN25, JRKL, DLAT, POU2AF3, TMPRSS5, SIDT2, MSANTD4, APOA1, DDX10, EXPH5, RBM7, SIK2, ANKK1, ALG9, C11orf87, CCDC82, APOC3, CADM1, RDX, HSPB2, NKAPD1, MMP8, ACAT1, CRYAB, TEX12, SLN, KBTBD3, BIRC3, TRPC6, APOA4, BIRC2, ATM, PGR, GUCY1A2

Column: 41467_2022_28566_MOESM7_ESM.xlsx-5a-Unnamed_7
Caption: Among highly recurrent gene-level amplifications with at least four copies, those in chromosomes 4, **5**  Supplementary Data 5
Genes (41): CD4, C12orf57, GPR162, LTBR, ENO2, ING4, LPCAT3, ATN1, VWF, IFFO1, NOP2, PLEKHG6, SCNN1A, P3H3, MLF2, C1S, MRPL51, TAPBPL, PTMS, USP5, NCAPD2, PTPN6, GAPDH, TNFRSF1A, PIANP, LAG3, CHD4, GNB3, LPAR5, LRRC23, TPI1, SPSB2, PHB2, ZNF384, CDCA3, ACRBP, VAMP1, COPS7A, EMG1, CD27, CD9

Column: 41467_2022_28566_MOESM7_ESM.xlsx-5a-Unnamed_8
Caption: Among highly recurrent gene-level amplifications with at least four copies, those in chromosomes 4, **5**  Supplementary Data 5
Genes (125): USP44, SPIC, AMDHD1, RASSF9, TRHDE, EEA1, APAF1, PHLDA1, HCFC2, CRADD, SOCS2, GNPTAB, NR1H4, LTA4H, WASHC4, NT5DC3, HSP90B1, UQCC6, VEZT, ELK3, SLC25A3, MRPL42, CDK17, PAWR, UTP20, OTOGL, PLEKHG7, KERA, KCNC2, GLIPR1, EPYC, C12orf42, NUDT4B, MYBPC1, TMTC2, GLIPR1L2, ATP2B1, SYCP3, NOPCHAP1, ASCL1, CEP83, SNRPF, NUDT4, GLIPR1L1, ACSS3, EID3, PTPRQ, SLC17A8, ACTR6, CCDC59, CHPT1, BBS10, NEDD1, HAL, WASHC3, STAB2, FGD6, NFYB, PPFIA2, LIN7A, BLTP3B, DEPDC4, PAH, OSBPL8, CCER1, POC1B-GALNT4, NAV3, CCDC38, ANO4, CEP290, APPL2, IKBIP, NAP1L1, POC1B, TXNRD1, TMPO, PARPBP, SCYL2, SYT1, PPP1R12A, NTN4, KITLG, PMCH, TMTC3, SLC5A8, TSPAN19, GLT8D2, GARIN6, ALX1, GAS2L3, IGF1, SLC6A15, LUM, BTG1, DRAM1, DUSP6, MYF5, KRR1, MYF6, LRRIQ1, TDG, NUP37, GALNT4, TMCC3, ATXN7L3B, METTL25, PLXNC1, MGAT4C, UBE2N, ALDH1L2, NTS, SLC41A2, CHST11, NR2C1, ZC3H11D, ZDHHC17, ANKS1B, CSRP2, E2F7, NDUFA12, DCN, CAPS2, METAP2, RLIG1, ARL1

Column: 41467_2022_28566_MOESM7_ESM.xlsx-5a-Unnamed_9
Caption: Among highly recurrent gene-level amplifications with at least four copies, those in chromosomes 4, **5**  Supplementary Data 5
Genes (39): LRRIQ1, RLIG1, ACSS3, ATP2B1, NTS, CCER1, BTG1, MYF6, POC1B-GALNT4, GALNT4, LIN7A, TMTC2, MYF5, KERA, RASSF9, NAV3, PPFIA2, CEP290, SYT1, KITLG, METTL25, EEA1, DCN, POC1B, OTOGL, SLC6A15, EPYC, TSPAN19, CCDC59, MGAT4C, PPP1R12A, TMTC3, ALX1, LUM, PTPRQ, ZC3H11D, DUSP6, PAWR, PLEKHG7

Column: 41467_2022_28566_MOESM7_ESM.xlsx-5a-Unnamed_10
Caption: Among highly recurrent gene-level amplifications with at least four copies, those in chromosomes 4, **5**  Supplementary Data 5
Genes (138): RILPL2, NOS1, STX2, TCTN2, RPLP0, FBRSL1, CIT, ULK1, RAN, SCARB1, MPHOSPH9, GOLGA3, TESC, FBXW8, LRRC43, RIMBP2, HCAR2, PLA2G1B, ZNF84, GLT1D1, TMED2, VPS37B, KMT5A, P2RX4, HCAR1, PUS1, ACADS, HRK, MSI1, CCDC62, ANKLE2, POLE, MTRFR, SLC15A4, POP5, DNAH10, SUDS3, CDK2AP1, VSIG10, MLXIP, GALNT9, SPRING1, PEBP1, OASL, PXN, RSRC2, MORN3, ZNF26, COX6A1, P2RX2, ARL6IP4, EP400, COQ5, UBC, KDM2B, DDX51, DHX37, ADGRD1, HNF1A, RNF34, SBNO1, B3GNT4, RNFT2, SETD1B, C12orf43, KNTC1, UNC119B, SFSWAP, SRRM4, GATC, GTF2H3, MAP1LC3B2, GCN1, ANAPC5, ZNF140, CABP1, FBXO21, OGFOD2, ZNF664, TMEM233, ATP6V0A2, ORAI1, SNRNP35, TRIAP1, MLEC, ZNF10, IL31, RNF10, ZNF605, PIWIL1, SRSF9, NOC4L, RFLNA, HPD, HSPB8, ZNF268, TMEM120B, KSR2, TMEM132D, NCOR2, DENR, RHOF, CCDC92, ZCCHC8, HIP1R, AACS, TMEM132C, P2RX7, TMEM132B, PGAM5, RAB35, VPS33A, BRI3BP, WSB2, BICDL1, BCL7A, PRKAB1, PXMP2, PSMD9, ABCB9, FZD10, CCDC60, SIRT4, CHFR, PITPNM2, MMP17, HCAR3, TAOK3, SPPL3, DYNLL1, CFAP251, RFC5, DIABLO, EIF2B1, RILPL1, CAMKK2, CLIP1, DDX55

Column: 41467_2022_28566_MOESM7_ESM.xlsx-5a-Unnamed_11
Caption: Among highly recurrent gene-level amplifications with at least four copies, those in chromosomes 4, **5**  Supplementary Data 5
Genes (22): PROZ, DCUN1D2, F10, ATP11A, MCF2L, TMEM255B, CHAMP1, SLC9D1, LAMP1, F7, UPF3A, CDC16, GRK1, TUBGCP3, GAS6, PCID2, CUL4A, GRTP1, TFDP1, RASA3, ADPRHL1, ATP4B

Column: 41467_2022_28566_MOESM7_ESM.xlsx-5a-Unnamed_12
Caption: Among highly recurrent gene-level amplifications with at least four copies, those in chromosomes 4, **5**  Supplementary Data 5
Genes (26): KIF26A, ADSS1, CRIP2, BTBD6, CDCA4, GPR132, CEP170B, TEX22, INF2, ASPG, AKT1, PACS2, NUDT14, BRF1, ZBTB42, TMEM121, TMEM179, SIVA1, C14orf180, TEDC1, PLD4, MTA1, JAG2, AHNAK2, CLBA1, CRIP1

Column: 41467_2022_28566_MOESM7_ESM.xlsx-5a-Unnamed_14
Caption: Among highly recurrent gene-level amplifications with at least four copies, those in chromosomes 4, **5**  Supplementary Data 5
Genes (84): ZSCAN29, CDIN1, SPRED1, CCNDBP1, LTK, MAP1A, RTF1, OIP5, TGM5, MAPKBP1, CHAC1, TMCO5A, SRP14, TYRO3, RHOV, BAHD1, INO80, TMEM62, KNL1, ZFYVE19, DLL4, TP53BP1, PAK6, EXD1, NDUFAF1, RPUSD2, TMEM87A, PLCB2, LRRC57, GANC, EPB42, CKMT1B, THBS1, DISP2, CHST14, MEIS2, EHD4, TTBK2, ZNF106, BUB1B, TUBGCP4, EIF2AK4, RASGRP1, DNAJC17, PPIP5K1, JMJD7, JMJD7-PLA2G4B, MAPDA, MGA, CAPN3, GPR176, TSLIG3B, CDAN1, FSIP1, VPS18, STARD9, PLA2G4B, HAUS2, PHGR1, CCDC32, RMDN3, SNAP23, PLA2G4D, IVD, PLA2G4E, C15orf62, RPAP1, LCMT2, TGM7, VPS39, RAD51, KNSTRN, ANKRD63, GCHFR, PPP1R14D, NUSAP1, ITPKA, CCDC9B, SPINT1, STRC, UBR1, PLA2G4F, BMF, SPTBN5

Column: 41467_2022_28566_MOESM7_ESM.xlsx-5a-Unnamed_15
Caption: Among highly recurrent gene-level amplifications with at least four copies, those in chromosomes 4, **5**  Supplementary Data 5
Genes (32): RPUSD2, KNL1, PHGR1, INO80, OIP5, MGA, GCHFR, DNAJC17, CHAC1, RAD51, ZFYVE19, VPS18, ITPKA, LTK, PPP1R14D, C15orf62, RPAP1, IVD, BAHD1, TYRO3, RMDN3, SPINT1, CCDC32, DISP2, CHST14, KNSTRN, RTF1, NDUFAF1, RHOV, DLL4, EXD1, NUSAP1

Column: 41467_2022_28566_MOESM7_ESM.xlsx-5a-Unnamed_16
Caption: Among highly recurrent gene-level amplifications with at least four copies, those in chromosomes 4, **5**  Supplementary Data 5
Genes (178): GAN, PSMD7, BCAR1, SLC38A8, C16orf95, BANP, MAP1LC3B, CDK10, CMIP, MTSS2, FCSK, LDHD, FANCA, TMEM231, PIEZO1, CHST6, SF3B3, CHST5, WWP2, CHTF8, DPEP1, WFDC1, HSD17B2, GINS2, CTRB1, DNAAF1, USP10, HSDL1, GCSH, ZNF778, CLEC18A, PABPN1L, RFWD3, ZCCHC14, CDT1, ZNF469, CDH13, CDYL2, GABARAPL2, ANKRD11, NIP7, CFDP1, PKD1L2, CRISPLD2, HPR, MC1R, HP, CENPN, KLHL36, PKD1L3, MLYCD, SYCE1L, NFAT5, TERF2, IST1, JPH3, SLC7A5, CLEC18B, ZNF23, CYBA, CHST4, RPL13, TRAPPC2L, TAT, CYB5B, OSGIN1, DRC4, MBTPS1, VAT1L, GSE1, DDX19A, TANGO6, IL17C, NOB1, IL34, DEF8, HAS3, BCO1, CNTNAP4, IRF8, DHODH, ZC3H18, DDX19B, KLHDC4, SPIRE2, SPG7, NQO1, SNAI3, CDH15, MARVELD3, COX4I1, EMC8, ZNF276, DHX38, TUBB3, SNTB2, PHLPP2, ZFHX3, ZNF821, PMFBP1, ACSF3, PDF, SLC22A31, CHMP1A, COG8, ADAD2, ATXN1L, FOXL1, CLEC3A, HSBP1, ZNF19, KARS1, CALB2, MPHOSPH6, ATP2C2, CLEC18C, VAC14, GLG1, HYDIN, ST3GAL2, FBXO31, FOXC2, KIAA0513, CBFA2T3, PRDM7, FA2H, SDR42E1, MEAK7, DYNLRB2, NECAB2, FOXF1, TCF25, MLKL, AARS1, ADAT1, MVD, CTU2, TMEM170A, CTRB2, VPS4A, GALNS, TMED6, ZDHHC7, MTHFSD, NUDT7, PLCG2, ZFP1, DBNDD1, APRT, C16orf46, MON1B, VPS9D1, CMTR2, ADAMTS18, PDPR, RNF166, ZFPM1, TAF1C, COG4, CPNE7, KCNG4, COTL1, SPATA2L, TERF2IP, CA5A, UTP4, ATMIN, WDR59, SPATA33, CLMB, ZNRF1, EXOSC6, TXNL4B, MAF, CMC2, WWOX, CIBAR2, AP1G1

Column: 41467_2022_28566_MOESM7_ESM.xlsx-5a-Unnamed_17
Caption: Among highly recurrent gene-level amplifications with at least four copies, those in chromosomes 4, **5**  Supplementary Data 5
Genes (62): CTU2, CDK10, EMC8, IL17C, CHMP1A, FOXC2, FOXL1, FBXO31, ACSF3, CDH15, SPATA2L, BANP, ZNF778, DEF8, ANKRD11, PABPN1L, SLC22A31, ZNF469, DPEP1, C16orf95, FOXF1, KIAA0513, SPG7, RPL13, CYBA, APRT, DRC4, CDT1, SPIRE2, ZNF276, CA5A, MTHFSD, MVD, ZFPM1, KLHDC4, SNAI3, ZDHHC7, MAP1LC3B, SLC7A5, RNF166, MC1R, TCF25, ZC3H18, PIEZO1, GINS2, CPNE7, GSE1, FANCA, ZCCHC14, CLMB, TUBB3, DBNDD1, JPH3, TRAPPC2L, GALNS, CIBAR2, CBFA2T3, COX4I1, SPATA33, PRDM7, VPS9D1, IRF8

Column: 41467_2022_28566_MOESM7_ESM.xlsx-5a-Unnamed_18
Caption: Among highly recurrent gene-level amplifications with at least four copies, those in chromosomes 4, **5**  Supplementary Data 5
Genes (13): EIF4A1, CD68, TNFSF13, ATP1B2, MPDU1, SOX15, SHBG, TP53, SENP3, SAT2, TNFSF12, FXR2, TNFSF12-TNFSF13

Column: 41467_2022_28566_MOESM7_ESM.xlsx-5a-Unnamed_19
Caption: Among highly recurrent gene-level amplifications with at least four copies, those in chromosomes 4, **5**  Supplementary Data 5
Genes (8): RNF135, OMG, NF1, ATAD5, ADAP2, EVI2A, TEFM, EVI2B

Column: 41467_2022_28566_MOESM7_ESM.xlsx-5a-Unnamed_20
Caption: Among highly recurrent gene-level amplifications with at least four copies, those in chromosomes 4, **5**  Supplementary Data 5
Genes (312): CEP104, HES4, EPHB2, PRAMEF13, PIK3CD, FNDC10, KAZN, SDHB, SLC45A1, MXRA8, DNAJC16, ZBTB17, ALPL, SH2D5, ASAP3, GPR157, GABRD, ISG15, TTLL10, RBP7, C1orf159, PRAMEF7, PRKCZ, CFAP74, CDC42, CAMK2N1, PRAMEF17, FBXO6, MTHFR, CPLANE2, KDM1A, LRRC38, OR4F3, RPL22, TMEM51, RAP1GAP, KLHDC7A, UBXN10, FAM43B, FBXO44, FBXO2, KLHL17, ALDH4A1, AGRN, ICMT, HES2, OR4F29, CAPZB, MASP2, NBPF1, RER1, ACAP3, TARDBP, ANKRD65, PRAMEF4, TPRG1L, ESPN, CCDC27, CNR2, PHF13, DVL1, CLIC4, FBXO42, MIB2, CELA2A, MMEL1, TCEA3, PADI4, RCAN3, TNFRSF25, PINK1, CELA3B, PADI1, SDF4, MORN1, CAMTA1, PEX10, OR4F5, CLCNKA, CORT, TMEM278, KIF17, PEX14, ATAD3B, SRRM1, OTUD3, PRAMEF12, THAP3, WNT4, TP73, AKR7A3, NPHP4, PER3, TMEM52, LYPLA2, E2F2, LZIC, DRAXIN, CLCNKB, CDA, SPEN, RPL11, AJAP1, MICOS10-NBL1, SLC25A34, PLA2G2A, SRSF10, TNFRSF8, ID3, SRARP, MEGF6, PITHD1, EPHA8, CPTP, SCNN1D, SRM, KCNAB2, SAMD11, TNFRSF4, IL22RA1, NPPB, NOC2L, VWA5B1, RERE, NMNAT1, PADI2, HNRNPR, RCC2, MFN2, DFFA, CHD5, UQCRHL, RUNX3, ACTL8, CENPS-CORT, ZNF436, NBPF3, PRAMEF2, CLCN6, ATP13A2, PLEKHM2, PRAMEF18, UBR4, TNFRSF1B, MICOS10, EPHA2, B3GALT6, TAS1R3, ARHGEF19, NBL1, TMEM201, AADACL3, ERRFI1, NIPAL3, PRAMEF11, UTS2, TNFRSF9, LRRC47, ATAD3C, C1orf174, CDK11B, KIF1B, TMCO4, NECAP2, CALML6, FAAP20, CROCC, TMEM240, ZBTB48, PLA2G5, ACOT7, ECE1, EIF4G3, MAD2L2, PRAMEF19, IFNLR1, CLSTN1, STPG1, PGD, AKR7L, PANK4, PLA2G2E, SLC35E2B, TAS1R1, PADI3, H6PD, HES3, VWA1, PLCH2, ELOA, MUL1, PRXL2B, C1QB, EXOSC10, RNF207, EMC1, PRDM2, CTNNBIP1, CTRC, CIROZ, PRAMEF14, HMGCL, PNRC2, CELA2B, USP48, TNFRSF18, CCNL2, CFAP107, HES5, CASP9, WRAP73, HSPB7, NOL9, GRHL3, IFFO2, FBLIM1, UBE2J2, CDK11A, CELA3A, ANGPTL7, SLC2A5, EFHD2, FUCA1, DFFB, HNRNPCL1, ZBTB40, SKI, PUSL1, TTC34, SLC25A33, ARHGEF10L, ENO1, C1QA, IGSF21, SPSB1, AADACL4, C1QTNF12, AURKAIP1, KIAA2013, OR4F16, GPR153, AKR7A2, DHRS3, CA6, DNAJC11, FHAD1, HSPG2, GNB1, PRAMEF1, PDPN, PRAMEF22, NPPA, MFAP2, UBE4B, PRAMEF8, PRAMEF15, LDLRAD2, AGTRAP, DDOST, DISP3, ACTRT2, ATAD3A, VAMP3, PLA2G2C, MRPL20, PRAMEF5, PARK7, RNF186, LUZP1, FAM131C, GALE, PRAMEF6, PLA2G2F, HP1BP3, RNF223, SPATA21, PRAMEF20, MYOM3, TAS1R2, SZRD1, DDI2, PLOD1, PERM1, PRAMEF10, MIIP, MMP23B, ARHGEF16, SSU72, HTR1D, MRTO4, SLC66A1, CASZ1, INTS11, TNFRSF14, SLC2A7, MTOR, NADK, PADI6, VPS13D, KLHL21, HTR6, TMEM82, PLEKHG5, PRDM16, PAX7, UBIAD1, PRAMEF9, NCMAP, C1QC, AGMAT, PLA2G2D, PLEKHN1

Column: 41467_2022_28566_MOESM7_ESM.xlsx-5a-Unnamed_21
Caption: Among highly recurrent gene-level amplifications with at least four copies, those in chromosomes 4, **5**  Supplementary Data 5
Genes (85): PCNT, KRTAP10-4, IGSF5, KRTAP10-9, KRTAP12-3, KRTAP12-4, S100B, COL18A1, DIP2A, TFF3, TRPM2, UBASH3A, KRTAP10-6, UMODL1, GATD3, CBS, UBE2G2, AIRE, PDXK, SUMO3, COL6A2, CFAP410, PTTG1IP, LSS, SLC19A1, FTCD, YBEY, PRDM15, RSPH1, CRYAA, FAM3B, WDR4, ADARB1, LRRC3, DNMT3L, KRTAP10-2, SLX9, NDUFV3, PCBP3, KRTAP10-1, SIK1, MX1, C2CD2, DSCAM, TMPRSS3, RIPK4, KRTAP10-3, TFF2, PRMT2, MX2, B3GALT5, SPATC1L, ABCG1, PCP4, ITGB2, TFF1, AGPAT3, PWP2, C21orf58, PFKL, ICOSLG, PKNOX1, POFUT2, KRTAP10-7, MCM3AP, TRAPPC10, ZBTB21, RRP1, KRTAP10-8, COL6A1, TSPEAR, KRTAP10-10, BACE2, TMPRSS2, HSF2BP, KRTAP12-2, KRTAP10-5, CSTB, KRTAP12-1, KRTAP10-11, RRP1B, SLC37A1, KRTAP10-12, U2AF1, PDE9A

Column: 41467_2022_28566_MOESM7_ESM.xlsx-5a-Unnamed_22
Caption: Among highly recurrent gene-level amplifications with at least four copies, those in chromosomes 4, **5**  Supplementary Data 5
Genes (36): PIM3, SYCE3, MIOX, MLC1, BRD1, KLHDC7B, MOV10L1, PLXNB2, CHKB, PPP6R2, SELENOO, NCAPH2, IL17REL, CPT1B, CRELD2, SCO2, HDAC10, MAPK12, ARSA, TYMP, ZBED4, CIMAP1B, LMF2, ALG12, DENND6B, SHANK3, SBF1, TRABD, MAPK8IP2, PANX2, MAPK11, ACR, TUBGCP6, ADM2, TAFA5, RABL2B

Column: 41467_2022_28566_MOESM7_ESM.xlsx-5a-Unnamed_23
Caption: Among highly recurrent gene-level amplifications with at least four copies, those in chromosomes 4, **5**  Supplementary Data 5
Genes (103): GPR35, BOK, OTOS, HJURP, GPC1, D2HGDH, THAP4, ALPP, PASK, UGT1A8, PDE6D, RAMP1, SAG, ASB18, HDLBP, DRC11, STK25, CAPN10, PPP1R7, MAB21L4, UGT1A1, SH3BP4, SNORC, NGEF, AGAP1, SNED1, UGT1A6, IFT54, DTYMK, PRR21, GIGYF2, UGT1A3, AGXT, COPS9, GBX2, PDCD1, NEU2, ANO7, UGT1A9, ATG4B, ESPNL, NPPC, RNPEPL1, GAL3ST2, PRLH, ACKR3, PER2, ALPG, UGT1A7, AQP12A, ANKMY1, HDAC4, NMUR1, ARMC9, MLPH, CHRND, KIF1A, COPS8, HES6, KLHL30, ING5, ASB1, COPS7B, PTMA, TEX44, NUCLEOLIN, DIS3L2, UBE2F, ECEL1, MTERF4, DGKD, INPP5D, NDUFA10, COL6A3, SPP2, AQP12B, ATG16L1, CHRNG, NEU4, USP40, ALPI, SEPTIN2, TRPM8, UGT1A10, ILKAP, EFHD1, OR6B2, RBM44, ARL4C, DUSP28, RAB17, B3GNT7, TIGD1, FARP2, OR6B3, TWIST2, UGT1A4, SCLY, KCNJ13, EIF4E2, UGT1A5, PRSS56, LRRFIP1

Column: 41467_2022_28566_MOESM7_ESM.xlsx-5a-Unnamed_24
Caption: Among highly recurrent gene-level amplifications with at least four copies, those in chromosomes 4, **5**  Supplementary Data 5
Genes (44): IFT54, DUSP28, OR6B2, D2HGDH, KIF1A, GAL3ST2, RNPEPL1, STK25, DTYMK, BOK, MAB21L4, GPC1, KLHL30, NEU4, CAPN10, ESPNL, SCLY, PER2, HES6, ANKMY1, OTOS, ASB1, PASK, COPS9, HDLBP, TWIST2, AQP12A, MTERF4, AQP12B, SNED1, ING5, THAP4, PPP1R7, GPR35, HDAC4, ATG4B, NDUFA10, FARP2, ILKAP, AGXT, ANO7, PRR21, OR6B3, PDCD1

Column: 41467_2022_28566_MOESM7_ESM.xlsx-5a-Unnamed_25
Caption: Among highly recurrent gene-level amplifications with at least four copies, those in chromosomes 4, **5**  Supplementary Data 5
Genes (80): CDC25A, WDR6, GNAI2, HYAL2, AMT, TCTA, CCDC51, APEH, SMARCC1, ATRIP, QRICH1, IP6K1, TRAIP, PLXNB1, MON1A, HYAL1, SLC25A20, SEMA3B, NCKIPSD, INKA1, DHX30, LAMB2, SETD2, KLHDC8B, NDUFAF3, SEMA3F, IHO1, CAMKV, SCAP, SLC26A6, IMPDH2, UCN2, RNF123, RBM6, PTPN23, GPX1, CELSR3, PRKAR2A, RHOA, ARIH2, COL7A1, KIF9, NME6, UQCRC1, RBM5, FBXW12, LSMEM2, GMPPB, USP19, NICN1, CAMP, TMA7, C3orf62, CSPG5, MAP4, PFKFB4, ELP6, TREX1, DAG1, TMEM89, UBA7, IP6K2, IFRD2, USP4, CCDC71, TUSC2, CDHR4, SPINK8, AMIGO3, BSN, MST1R, KLHL18, SLC38A3, DALRD3, ZNF589, MST1, GNAT1, HYAL3, SHISA5, P4HTM

Column: 41467_2022_28566_MOESM7_ESM.xlsx-5a-Unnamed_26
Caption: Among highly recurrent gene-level amplifications with at least four copies, those in chromosomes 4, **5**  Supplementary Data 5
Genes (32): LAMP3, HTR3D, CHRD, VPS8, HTR3C, ECE2, KLHL24, EIF2B5, DCUN1D1, MAGEF1, VWA5B2, THPO, PSMD2, POLR2H, MAP6D1, YEATS2, EPHB3, CAMK2N2, ABCC5, HTR3E, DVL3, ABCF3, EIF4G1, ALG3, PARL, CLCN2, B3GNT5, AP2M1, FAM131A, KLHL6, MCCC1, MCF2L2

Column: 41467_2022_28566_MOESM7_ESM.xlsx-5a-Unnamed_27
Caption: Among highly recurrent gene-level amplifications with at least four copies, those in chromosomes 4, **5**  Supplementary Data 5
Genes (42): MSANTD1, TMEM175, FAM193A, SLC26A1, NELFA, TMEM129, TNIP2, MAEA, PIGG, ASPNAT, CPLX1, SPON2, ZFYVE28, NICOL1, ADD1, NOP14, SLBP, MYL5, DGKQ, IDUA, RNF4, POLN, MXD4, GRK4, SLC75A1, NSD2, LETM1, HAUS3, HTT, PDE6B, UVSSA, FGFRL1, RNF212, TACC3, CTBP1, PCGF3, FAM53A, SH3BP2, GAK, ATP5ME, FGFR3, SLC49A3

Column: 41467_2022_28566_MOESM7_ESM.xlsx-5a-Unnamed_29
Caption: Among highly recurrent gene-level amplifications with at least four copies, those in chromosomes 4, **5**  Supplementary Data 5
Genes (26): SLC6A18, IRX4, AHRR, IRX2, CCDC127, TERT, CEP72, NDUFS6, TRIP13, SLC9A3, PLEKHG4B, SLC6A3, LPCAT1, LRRC14B, SLC6A19, SDHA, ZDHHC11, IRX1, EXOC3, BRD9, NKD2, TPPP, MRPL36, PDCD6, SLC12A7, CLPTM1L

Column: 41467_2022_28566_MOESM7_ESM.xlsx-5a-Unnamed_31
Caption: Among highly recurrent gene-level amplifications with at least four copies, those in chromosomes 4, **5**  Supplementary Data 5
Genes (224): PCDHA5, KDM3B, PCDHB8, PCDHB10, TCOF1, ARHGEF37, C5orf46, PCDHB5, SMIM3, CDC23, PCDHB16, PPP2R2B, CAMLG, FCHSD1, ANXA6, PCDHB12, PCDHA13, SLC36A2, PCDHB4, ABLIM3, KIF20A, IK, RNF14, PCDHB2, TXNDC15, NDUFA2, SCGB3A2, CD14, GRIA1, NEUROG1, SPATA24, MYOT, PCDHB6, SLC6A7, RPS14, PCDHA3, PCDHB15, REEP2, PDE6A, PCDH1, IGIP, PCDHGA3, PCDHGA10, ARSI, PCDHGB5, HNRNPA0, IRGM, C5orf24, DIAPH1, EGR1, CDKL3, SPINK13, ATOX1, DND1, PCDHGA4, PCDHA12, CSNK1A1, PDGFRB, NMUR2, HBEGF, TAF7, SLC25A48, SPINK9, RBM22, GPR151, SLC26A2, TCERG1, SPINK14, PCDHA10, GM2A, SLC36A3, CDC25C, CYSTM1, PCDHGA7, HMHB1, PCDHA7, NR3C1, SPINK6, WDR55, PCDHB13, SEC24A, PCDHGB1, SH3RF2, NDFIP1, LARS1, PCDHGB7, STK32A, BRD8, HSPA9, SLC23A1, SPRY4, WNT8A, G3BP1, MATR3, SLC35A4, HTR4, APBB3, PCDHGC3, NME5, PCDHB7, PCDHGB3, POU4F3, SPARC, PCDHA8, LECT2, HARS2, DELE1, FGF1, CD74, PCDHA1, PCDHA4, YIPF5, CDX1, CXXC5, KCTD16, PKD2L2, SLC4A9, PCDHGA2, PCDHGA6, RELL2, PSD2, PROB1, SPOCK1, GRXCR2, CCDC69, EIF4EBP3, SPINK7, PCDHGC4, HMGXB3, TNIP1, TMCO6, FBXO38, DDX46, PPP2CA, FAM53C, NDST1, MYOZ3, PCDHGA12, SIL1, STING1, SRA1, PCDHB9, PCDHAC2, ANKHD1-EIF4EBP3, ECSCR, PCYOX1L, AFAP1L1, TGFBI, PCDHB3, PFDN1, PCDHB1, SPINK5, CXCL14, SAR1B, GPX3, HARS1, IL9, DCANP1, PPARGC1B, DPYSL3, SLC25A2, ADRB2, FAT2, PCDHGA9, PITX1, HDAC3, MACROH2A1, SMAD5, UBE2D2, TRPC7, ANKHD1, SLC36A1, SPINK1, PCDHB14, PCDHGA5, IL17B, JAKMIP2, CTNNA1, CATSPER3, FAM13B, PCDH12, ARAP3, PCDHAC1, PCDHA6, PCDHGB4, ZMAT2, PAIP2, GLRA1, PRELID2, PCDHA11, XTBD1, PCDHGB2, LRRTM2, CSF1R, NRG2, PCDHGC5, KLHL3, DCTN4, ARHGAP26, CAMK2A, PCBD2, PCDHB11, UBE2B, ETF1, SH3TC2, MZB1, PCDHGB6, RBM27, TIGD6, JADE2, PCDHA2, GNPDA1, PCDHGA11, PCDHA9, PCDHGA1, DNAJC18, PCDHGA8, SYNPO, PLAC8L1, GRPEL2, TIFAB, ZNF300, PURA, GFRA3

Column: 41467_2022_28566_MOESM7_ESM.xlsx-5a-Unnamed_32
Caption: Among highly recurrent gene-level amplifications with at least four copies, those in chromosomes 4, **5**  Supplementary Data 5
Genes (109): MGAT4B, ZNF354A, GMCL2, RACK1, ZNF354B, BTNL8, DOK3, PHYKPL, RGS14, TRIM52, ZNF879, ARL10, HRH2, SFXN1, CREBRF, FLT4, RNF130, HK3, OR2Y1, UNC5A, ZNF454, SNCB, DDX41, ZFP62, STK10, STC2, OR4F3, RNF44, ZFP2, ADAMTS2, ATP6V0E1, HNRNPAB, SLC34A1, SIMC1, MXD3, BNIP1, HNRNPH1, ZNF354C, EFCAB9, PROP1, MSX2, SCGB3A1, TRIM41, MAPK9, PRELID1, FBXW11, OR2V2, NHP2, OR4F29, DBN1, UIMC1, CNOT6, CANX, GPRIN1, NOP16, HIGD2A, LTC4S, PDLIM7, DUSP1, NSG2, CDHR2, BTNL3, GRM6, THOC3, BOD1, RAB24, SH3PXD2B, MRNIP, RUFY1, PRR7, RASGEF1C, LMAN2, ERGIC1, OR4F16, CPLX2, NSD1, FAM153A, N4BP3, DRD1, CPEB4, NKX2-5, TBC1D9B, KIAA1191, UBTD2, EIF4E1B, RPL26L1, CBY3, FAF2, MGAT1, CLTB, PFN3, BTNL9, FAM193B, GRK6, C5orf47, TMED9, TRIM7, B4GALT7, COL23A1, CLK4, GFPT2, MAML1, NEURL1B, FGFR4, F12, ZNF346, RMND5B, TSPAN17, SQSTM1

Column: 41467_2022_28566_MOESM7_ESM.xlsx-5a-Unnamed_33
Caption: Among highly recurrent gene-level amplifications with at least four copies, those in chromosomes 4, **5**  Supplementary Data 5
Genes (400): AKAP12, PNLDC1, CLVS2, CNKSR3, HMGN3, RPS6KA2, REV3L, SUMO4, CCNC, OGFRL1, LAMA2, DDX43, SLC17A5, MOXD1, STXBP5, WASF1, ZDHHC14, ULBP1, SLC22A3, PPIL4, ZC3H12D, SMOC2, C6orf58, PACRG, TCP1, CEP43, MICAL1, TULP4, NCOA7, TCF21, SNX3, MMS22L, PRSS35, MAN1A1, ARMC2, EPHA7, GTF3C6, ECT2L, COL19A1, METTL24, IRAK1BP1, EYS, NR2E1, CALHM4, IBTK, PKIB, AIG1, SMPDL3A, RNGTT, FAXC, MTRF1L, RPS12, ZUP1, DOP1A, FUCA2, COL10A1, TAB2, CITED2, MCM9, MDN1, PGM3, ACAT2, FNDC1, PLAGL1, KIAA0408, C6orf163, HDDC2, EPM2A, BCLAF1, DCPH1, HSF2, COL12A1, COQ3, MTO1, ASF1A, NUS1, FABP7, SOBP, ROS1, BCKDHB, RNF217, ME1, PHF10, PLN, ORC3, PNRC1, ABRACL, FBXL4, SESN1, THBS2, COX7A2, EZR, MTFR2, PBOV1, SCAF8, TIAM2, BACH2, RAB32, RSPO3, IMPG1, CD109, HDAC2, LPA, GPR63, GRIK2, FUT9, RMND1, IL20RA, ESR1, MAP3K5, HTR1E, FRK, SAMD3, TFB1M, VNN1, FAM229B, FYN, SNAP91, SNX9, TTLL2, RNF146, SOD2, HEY2, HINT3, HECA, TAAR6, KHDC1L, AFG1L, SGK1, DYNLT1, MANEA, CEP162, ALDH8A1, CCN2, PHIP, ENPP3, RFPL4B, RFX6, PCMT1, GJB7, SLC16A10, KCNQ5, SLC22A16, PLG, CENPW, CCDC28A, ADAT2, GPR6, FAM135A, SYNJ2, UST, ARID1B, VTA1, RRAGD, HACE1, SF3B5, TAAR5, CYB5R4, OPRM1, DSE, FIG4, HS3ST5, SPACA1, MTRES1, SLC22A1, LIN28B, SLC22A2, NHSL1, MAP3K4, AHI1, FAM184A, KHDC3L, SERINC1, SENP6, ULBP2, FILIP1, RAET1E, IYD, QRSL1, UFL1, AK9, TAAR2, ADGRG6, AFDN, SYNCRIP, ANKRD6, SRSF12, MAS1, PDE10A, TBPL1, PPIL6, SIM1, PERP, TRAF3IP2, GJA10, SLC60A2, CEP57L1, LAMA4, RPF2, DDO, L3MBTL3, ECHDC1, RARS2, TBC1D32, RTN4IP1, SASH1, TNFAIP3, CGAS, CASP8AP2, POU3F2, ASCC3, RAET1L, GRM1, RIPPLY2, MAP7, SLC35F1, DYNLT2, MCHR2, SEC63, FHL5, REPS1, FBXO5, EEF1A1, FAM120B, UBE2J1, WTAP, LYRM2, NT5E, ENPP1, RWDD1, SYNE1, TSPYL4, SYTL3, NKAIN2, CDK19, ARG1, THEMIS, MYO6, GOPC, CGA, WDR27, ZBTB2, GINM1, KLHL32, PRKN, VIP, ARFGEF3, RAET1G, MYB, HEBP2, TMEM242, TRMT11, USP45, SLC2A12, C6orf118, PTPRK, RNASET2, DLL1, EPB41L2, LMBRD1, RSPH3, FBXO30, MPC1, ERMARD, UTRN, ADGRB3, TBP, SMIM8, GTF2H5, TTK, OLIG3, SLC18B1, ZNF292, TRDN, STX7, SMAP1, CCR6, CNR1, AGPAT4, STX11, POPDC1, MARCKS, LTV1, SAMD5, TMEM181, AMD1, MTHFD1L, PEX7, NDUFAF4, AKAP7, C6orf120, TMEM244, SHPRH, SNX14, SFT2D1, MTCL3, HBS1L, IFNGR1, OR2A4, NT5DC1, ZC2HC1B, PDE7B, KATNA1, ELOVL4, PDSS2, ZBTB24, ARHGAP18, CDC40, CFAP206, MRPL18, CALHM5, PM20D2, PLEKHG1, SCML4, TAGAP, RIMS1, TMEM200A, GPR31, CTAGE9, CCN6, SERAC1, OOEP, DPPA5, TUBE1, GABRR2, TENT5A, CDC50A, SMPD2, SDHAF4, FAM162B, DACT2, CCDC170, UNC93A, SH3BGRL2, TPBG, QKI, PNISR, GABRR1, HIVEP2, CLDN20, TAAR1, COL9A1, KHDC1, ADGB, RWDD2A, VNN2, BEND3, VGLL2, ATG5, ULBP3, PRR18, TAAR8, PHACTR2, TPD52L1, MED23, PPP1R14C, NMBR, IGF2R, LATS1, DCBLD1, SLC35D3, HTR1B, TSPYL1, MRAP2, PDCD2, LCA5, OSTM1, PREP, CD164, CEP85L, PRDM1, CALHM6, SLC35A1, MYCT1, B3GAT2, EYA4, KIF25, LRP11, TXLNB, TRAPPC3L, TBX18, IL22RA2, FOXO3, KPNA5, PSMB1, GPRC6A, NOX3, FRMD1, RSPH4A, PEX3, PRDM13, NUP43, UBE3D, AKIRIN2, POPDC3, GJA1, IPCEF1, TAAR9, RGS17, MAP3K7

Column: 41467_2022_28566_MOESM7_ESM.xlsx-5a-Unnamed_34
Caption: Among highly recurrent gene-level amplifications with at least four copies, those in chromosomes 4, **5**  Supplementary Data 5
Genes (9): KHDC1, OOEP, MTO1, EEF1A1, KHDC3L, SLC17A5, DDX43, DPPA5, CGAS

Column: 41467_2022_28566_MOESM7_ESM.xlsx-5a-Unnamed_35
Caption: Among highly recurrent gene-level amplifications with at least four copies, those in chromosomes 4, **5**  Supplementary Data 5
Genes (27): TTLL2, KIF25, GPR31, MPC1, PDCD2, CEP43, FRMD1, DLL1, AFDN, PDE10A, TBP, RNASET2, WDR27, PSMB1, DACT2, FAM120B, C6orf120, ERMARD, PHF10, RPS6KA2, DYNLT2, SFT2D1, SMOC2, CCR6, PRR18, THBS2, UNC93A

Column: 41467_2022_28566_MOESM7_ESM.xlsx-5a-Unnamed_39
Caption: Among highly recurrent gene-level amplifications with at least four copies, those in chromosomes 4, **5**  Supplementary Data 5
Genes (72): SH3GLB2, SPTAN1, SLC27A4, NCS1, DYNC2I2, LRSAM1, BBLN, GLE1, SLC2A8, FNBP1, URM1, GPR107, TOR1B, PRDM12, FUBP3, COQ4, ZNF79, PIP5KL1, ZDHHC12, GOLGA2, TBC1D13, ASS1, ZER1, TRUB2, TTC16, LCN2, FPGS, EEIG1, CIZ1, PKN3, NAIF1, TOR1A, DNM1, CFAP157, ST6GALNAC6, SWI5, PTPA, EXOSC2, CRAT, PRRX2, PTRH1, CERCAM, RPL12, AK1, DOLPP1, C9orf78, NUP188, LRRC8A, NIBAN2, DPM2, ST6GALNAC4, C9orf50, KYAT1, ASB6, USP20, ODF2, DOLK, TOR2A, ENDOG, NTMT1, SLC25A25, PTGES2, ENG, IER5L, CDK9, SPOUT1, STXBP1, PTGES, SET, SH2D3C, PHYHD1, MIGA2

Column: 41467_2022_28566_MOESM7_ESM.xlsx-5a-Unnamed_40; 41467_2022_28566_MOESM7_ESM.xlsx-5a-Unnamed_41
Caption: Among highly recurrent gene-level amplifications with at least four copies, those in chromosomes 4, **5**  Supplementary Data 5
Genes (12): IL3RA, PPP2R3B, ASMTL, P2RY8, GTPBP6, CRLF2, CSF2RA, ASMT, PLCXD1, SHOX, SLC25A6, AKAP17A

Column: 41467_2022_28566_MOESM7_ESM.xlsx-5a-Unnamed_44
Caption: Among highly recurrent gene-level amplifications with at least four copies, those in chromosomes 4, **5**  Supplementary Data 5
Genes (43): SLC10A3, ARHGAP4, OPN1MW, DUSP9, FAM50A, IRAK1, CTAG1A, FAM3A, L1CAM, RPL10, SLC6A8, SRPK3, PDZD4, PLXNB3, BCAP31, NAA10, FLNA, TEX28, PNCK, AVPR2, SSR4, G6PD, UBL4A, PLXNA3, OPN1LW, IKBKG, EMD, ATP6AP1, GDI1, OPN1MW2, ABCD1, TKTL1, IDH3G, LAGE3, DNASE1L1, TMEM187, CCNQ, ATP2B3, CTAG2, RENBP, CTAG1B, HCFC1, MECP2
